Paper: PMC8322527
Source: Rummagene, which extracts columns of genes from supplementary tables. Genes are given as human symbols even where the study used another organism, and not in the table's order.

Column: Data_Sheet_4.CSV--gene_id
Caption: total of 377 differentially expressed lncRNAs (Supplementary Table 3) and 877 differentially expressed mRNAs (**Supplementary Table 4**)  Click here for additional data file
Genes (856): SELP, CD24, LINGO3, PLOD1, JCHAIN, C4B, CCDC88B, RASA4, DDAH2, CCDC61, PLIN5, NEIL3, TBKBP1, ADCY4, RNASET2, PNPLA6, MEGF6, MGRN1, HK3, SH2D1B, LGSN, FERMT3, PLBD2, MMP9, NFKB2, ITGAX, ZNF208, SLC19A1, CPT1A, PCDH1, ZNF341, VPS9D1, ZNF219, TPCN2, IMPACT, SCOC, PTOV1, NBPF14, ECHDC3, ZNF566, ENPP2, LYVE1, FOLR3, HDAC7, GAS7, NOD2, DCBLD1, ABCA7, SLC12A7, PRSS53, FAM174C, APBA3, ZNF100, CSNK1D, ERAP2, GP1BA, TMEM176B, PDLIM7, DNAAF11, PLVAP, LRP10, SLC9A8, TRHDE, PFKFB4, SARM1, FHL3, ZNF787, ZNF316, CEP15, B9D2, UNC5A, PYROXD1, IMPA2, ACSL1, NCLN, SH2D3C, SGSH, C1QTNF7, RAVER1, FES, MKNK1, PFKFB3, PLEKHG6, TLR9, ATF7-NPFF, CBLIF, CHRND, SLC45A4, ZBTB10, CENPE, DHRS13, FAM169A, CEP290, LRRN2, RELT, PSPN, RCN3, CYB561D1, DPEP2, MAP3K20, ARHGAP11B, GPR15, LTBP4, P4HA2, POLR3F, CNOT3, JAK3, AOC2, EPHB1, PRLR, ASGR2, SCN1B, UPK3B, C1orf116, IFITM2, CTTN, GBGT1, FURIN, LRRC17, SLPI, ATP6V0D1, PLEC, C22orf23, HTRA1, CRTC1, NTNG2, KLRF1, CD177, SGPP1, LRRC25, RBP5, TKT, ARID3A, SLC2A4RG, GRHL1, HSPB1, L3MBTL4, MAOA, MAP3K15, ZUP1, C3AR1, HLA-DPB1, GALNT14, CFAP45, NIPA1, MAN2A2, ZNF641, HLA-DPA1, APOLD1, SPI1, TAS2R40, GEN1, NRGN, KIF18B, EFCAB12, LOC102724560, ZNF181, CLU, MAP1A, KCNAB2, CSKMT, FMNL1, ERF, LIMS4, GDPD3, ZC3H3, LOC400499, KCNK7, PPM1F, SYTL4, UNC13D, PILRB, NFKBIA, SYCP3, LRWD1, PRR33, NACC2, C1RL, BASP1, OSM, SIGLEC15, IGF1R, RTN2, ARHGEF40, MRPS16, ZGLP1, DGCR2, CSF3R, TRAPPC14, MMP14, CFLAR, SLC16A3, IL18R1, GRN, TLE3, ZNF213, GAS2L1, MYO7B, ZDHHC8, CTDSPL, GGT1, KPNA5, NUDT12, FAM234A, FAM174B, ZNF441, PRMT2IP, DYNLT3, HOMER3, TMC4, POLR2J3, SLC51A, SLC22A1, TVP23C-CDRT4, PI4K2B, C1QL3, CD151, MCTP2, CORIN, GRIP2, LRP1, IRAG1, KCNE1, COL27A1, TIMP1, TMEM120B, CYBA, PTGS1, FCSK, UGT2B28, KDM6B, BEAN1, SCN9A, PHACTR3, MYO9B, TRIOBP, FHOD1, SIRAL2, ACSM3, SELENOO, ST6GALNAC2, PHRF1, MAP9, CARD19, RBM10, JPT2, CEBPD, CA4, BANK1, MGAM2, SCRT2, INTS1, KLHL2, ABCE1, NR1H2, ST3GAL4, GK3, PADI4, MICAL2, ZYX, PHC2, UPF1, FPR2, USP35, SLC25A36, TWF2, ZNF354C, ADAM8, DCAF4L1, WDR89, ADGRE2, ABTB1, RXRA, GNA15, LRRC40, PYGM, NIBAN2, INSL3, RFX7, GNAZ, ZNF92, ARK2C, AKR1C3, DTL, SH2B2, ITGB2, ZSWIM8, CCNJL, PRR7, GPRIN3, ARRDC4, TNFRSF10C, HDAC4, AVIL, ZBTB41, INO80E, RHBDF2, PKHD1L1, DDX39A, QTGAL, UAP1L1, SPON1, EXT1, SORL1, MBD6, KLRC1, UBA1, RPS3A, ALDH5A1, CSNK1G2, FANCL, ARHGEF1, MYBPC3, ZCCHC10, JUNB, PRKCZ, CFP, ZNF708, IL1R2, GP9, DGAT2, PPP1R9A, RIN3, H2AC7, BCL6, GRPEL2, PSTPIP1, GRK6, GRAMD1A, CLSTN3, S1PR4, ZNF512B, FAXDC2, CD82, ECE1, AP1S2, EHD1, PLA2G7, FKBP5, SMIM1, LMNA, AP5B1, SNAPC1, CLEC18B, CRISPLD2, MFSD6L, APOBEC3A, FAM131A, TAGLN2, VNN2, SPINT1, CACNA1I, IL4R, LSP1, ANKRD13D, IKZF2, GPC2, CLC, ALOX5, NADK, TNK2, NUDCD1, ANXA9, LPAR2, RNPEP, NT5M, LILRB3, MORN1, PAPLN, RRP12, INPPL1, MINDY4B, PF4, SBNO2, CST7, EPPK1, PREX1, GRB10, SLC16A5, H2BC6, CR1, KCNS1, DAAM2, TRIM8, KCNB1, RASSF5, TLN1, AGER, NIBAN1, HGS, MANSC1, GPR34, GATM, TDRD9, MLLT1, CTSA, CAAP1, LTBP1, MOB3A, ZNF658, DEFA3, MAML3, CANT1, IRAK3, PBX1, ABHD5, ITGB8, IFIT5, SHROOM1, IFIT1, CCDC50, RFX2, SPDYE2, NAB2, TMEM187, REPS2, IRS2, PRRC2A, TYK2, ABHD12B, DAB1, ZNF22, TIMM10B, SEMA4B, MIDN, OTUD6B, ACAP1, ADM, SPECC1, SIPA1L2, SLC43A2, CPSF6, TNRC18, MYL9, STIMATE-MUSTN1, SIRPA, SEC14L5, IQCN, ERCC5, RSAD2, GAA, CEACAM4, B4GALT6, ANO8, GLI1, ZBTB33, ABCA1, RPH3A, SETD1B, ZNF32, SNRNP48, KDM4B, MYH9, MTX1, GALNS, BAIAP2, ALPK3, LRRN3, S100B, ZFAND3, ULK1, MMP25, DNAJB9, P2RX1, CYB5D1, RNASE1, LIN9, FCAR, TAS2R39, C4A, ORAI2, HSPA1B, DMAC1, KMT2D, ACTN1, SFTPB, NUDT22, LILRB2, PGS1, AP1AR, ST14, METTL9, ZNF608, ZDHHC21, FBRS, THRSP, TAS2R43, ZNF547, NCOR2, IDO1, DENND3, CRAMP1, PPL, CBS, SLC9A1, CFAP70, ITPK1, MNT, KLRB1, CTDP1, SLC11A1, ANPEP, WWC3, THBS3, ATP2A3, CNTNAP3, NLRP12, RASGRP4, PRRT2, DEFA1B, TECPR2, STAT5A, SAP25, C6orf89, NFAM1, JAKMIP1, FLT3, KCNH3, CDRT4, MS4A3, MAP2K2, PRAM1, INKA2, TCIRG1, ABCG1, CDH26, DBN1, KLLN, STXBP2, GP6, ORM2, PPDPF, PLEKHB1, HSPA6, THBD, FGR, RAB36, SLC12A9, QSOX1, RRAS2, CIC, ENAH, ZC3H11A, DOK3, AP5Z1, FLOT2, MGAM, SPARC, UBAP1L, ADGRG3, GABRR2, OPLAH, LIMS2, ADGRE5, TFEB, ZNF880, TG, DYSF, LTBP3, PIM3, KCNH7, ALPL, TNFRSF1B, ADAMTSL4, NOTCH4, ZNF592, ZFP36, FSTL1, CACNA1E, FIZ1, HK1, TRPM2, WASHC1, REM2, ERGIC1, ZNF571, GBP3, GMIP, FAM3C, ETS2, KRIT1, CPT1B, CLEC17A, PDPR, ZBTB7B, HECTD2, IHO1, MBOAT7, GSN, ACVR2B, CHIT1, SNORC, NCKAP5L, HSPA1A, POR, TBC1D3L, NUSAP1, ADAMTS10, FUT7, TMEM88, TOM1, ABCA2, GLT1D1, KLRK1, HSD17B2, B4GALT5, ARHGEF11, ISYNA1, FARP2, B3GNT8, ARPC5, IRF2BPL, LRFN1, CEP295NL, CHRNA10, NBEAL2, SVIL, ITGAD, KCNH2, TK2, CYP26C1, RUSC2, TSPO, NUP54, STK40, ANKRD9, ZNF714, GPX4, LRG1, SWT1, PLPP3, SHLD2, RAB6B, KMT2B, ASPRV1, BICDL2, MYH7B, ICAM1, CIBAR1, RANBP6, RHD, RARA, ITGB5, RIPOR1, ARHGAP45, SHKBP1, AOC3, FCHO1, HCAR2, SLC2A3, SNAI3, STAP1, XBP1, ZBTB6, CHIC1, COL18A1, VSIG4, ST20-MTHFS, TPST1, ROPN1L, FARP1, SOCS3, NUTM2B, MICAL1, AGTRAP, SGO2, RELB, MAST3, SLC7A1, PMAIP1, TKTL1, CXCL8, CYTH2, PLOD2, CSNK1A1L, PLK3, ST3GAL2, ACTN4, FGD3, CENPS, TREML1, ARAP3, YWHAB, KDM5C, RGS14, COL9A2, FGF13, PLXNA2, RBPJ, TRPV5, ARSA, ITGB3, NCF1, DHX34, RPL7, CACNA1A, RTL5, THBS1, ARMC3, CD14, TRPM6, GEMIN6, ZNF780B, CFAP92, IQSEC1, ZNF184, CLDN9, TSC22D3, MPZL1, PAQR4, MAPK13, LILRA5, BTBD2, PLAU, ZNF516, PCP4L1, POU2F2, H1-6, CUBN, MPST, INF2, HSPA13, PLAC9, TMTC1, EDIL3, MYBL1, WIPI2, ELL, TRABD, AGO1, PGD, EEPD1, PRPH2, HRH2, PXN, SLC22A4, ARAP1, SIGLEC9, STAB1, COL6A3, MFN2, RALB, UVSSA, ZNF879, IL5RA, BRAT1, KIAA1614, ZNF467, PER1, ZBTB48, LRRC4, MTARC1, NCF4, NLRP6, ESF1, KCNJ15, SMAP2, NT5DC2, RO60, REXO1, EMILIN2, VSIR, POC1B-GALNT4, PLIN3, MYO15B, CLEC18A, ABCD1, JDP2, DNAH17, CFAP54, FLNA, WAS, MINPP1, NOTCH1, SLC25A29, SLC25A37, TMEM252, IL17RA, AMFR, CDKN2B, SIPA1, MYO1F, MGLL, GPR132, IMPDH1, ZNF724, TMEM132A, EPHB4, RHOXF2B, ARHGEF17, CENPK, EEF1AKMT2, TLR2, IER3, EFHD2, SCML1, VWF, CAMKK1, ADAMTS2, NDOR1, GARIN1A, RMI2, ENTREP3, WNK1, CYP27A1, FHL1, TIFAB, ALKBH4, ITGAM, KBTBD8, MIEF2, WNT4, SAMD9L, CEBPB, MAP10, IL1R1, FHDC1, PGGHG, GNB2, UBN1, CCDC57, CFAP58, DYNC2LI1, MCEMP1, AP1M2, MAB21L3, PCDHGA1, DRC8, TSPAN9, LRCH4, DAG1, CES1, PRAF2, MAU2, TCN2, CLEC2A, LMTK1, SIRPB2, DTX2, KIAA1586, PLIN4, CARD14, STRN4, ITGA2B, CETP, ORC1, GPR157, PRKCD, CTSD, DLEC1, CSF2RB, PKD1L3, PABPC1L, SEMA4A, SIGLEC10, DEFA1

Column: Data_Sheet_4.CSV--gene_name; Data_Sheet_4.CSV--gene_name1
Caption: total of 377 differentially expressed lncRNAs (Supplementary Table 3) and 877 differentially expressed mRNAs (**Supplementary Table 4**)  Click here for additional data file
Genes (855): IL4R, IFITM2, NOD2, SIRAL2, GPR15, BAIAP2, SPI1, FAM174C, SLPI, PPM1F, KCNAB2, MYBPC3, SLC22A4, SNAI3, ANPEP, THBS3, HDAC7, APOLD1, CLDN9, KRIT1, ZNF181, STRN4, BTBD2, REPS2, RASSF5, TMTC1, VPS9D1, FUT7, IRAK3, MMP9, ZNF22, KBTBD8, PRKCD, AOC3, RASGRP4, CSNK1D, SIRPA, STAB1, MAOA, MYO1F, CDKN2B, TRPM6, CENPS, DDAH2, S100B, CAAP1, MYO9B, MGAM, RUSC2, KCNH2, C22orf23, SIPA1L2, PGD, UVSSA, FAM234A, C4A, DNAAF11, AP1M2, PHC2, SLC25A29, MBD6, SNORC, ORAI2, CETP, VNN2, CSF2RB, SLC11A1, TSPAN9, NCLN, FARP1, INTS1, ZNF708, PPP1R9A, NOTCH4, GRN, MINPP1, REXO1, MAST3, SETD1B, CFAP54, SLC16A5, OSM, ZNF467, ASGR2, ABCA2, DAB1, SCN9A, ARSA, NUDT22, HK3, SLC2A3, MLLT1, CCNJL, AP1AR, CEP295NL, ABCE1, SNRNP48, ZNF592, ADAMTSL4, RELB, LIMS4, CA4, SH2B2, ACSM3, JPT2, PHACTR3, KLRK1, ENTREP3, SLC7A1, GRAMD1A, PPL, TSPO, IMPDH1, RRP12, ITGB2, ACAP1, LRRC4, IQCN, PLPP3, ANO8, CLEC18A, MAP2K2, EDIL3, DCBLD1, PLOD1, FBRS, DBN1, APOBEC3A, RTN2, POC1B-GALNT4, POLR2J3, PBX1, MMP25, SLC12A9, DPEP2, TG, ACTN1, SCML1, TRAPPC14, SIGLEC10, FOLR3, PLIN3, NIBAN2, WIPI2, NUP54, ST3GAL2, RSAD2, NCF4, LRP1, FAM3C, UAP1L1, TFEB, EFCAB12, CRTC1, KDM4B, AGO1, AGER, TMEM88, QTGAL, CEACAM4, HTRA1, NRGN, IFIT5, ANXA9, MNT, DEFA1, SCN1B, CFLAR, NLRP12, ZNF316, CSKMT, PYGM, TPST1, ZC3H3, SMIM1, ABCA7, NT5DC2, MYO18A, SPECC1, SHLD2, MAP3K20, DRC8, ACTN4, H1-6, IL5RA, ZNF787, GNA15, CYP27A1, FKBP5, AOC2, IRF2BPL, POU2F2, GRPEL2, PGS1, ZNF341, RNPEP, HSPB1, FHOD1, ZNF32, PCDHGA1, IFIT1, HGS, KCNH7, FCHO1, AKR1C3, MYO15B, PIM3, FCAR, CFAP92, KCNK7, FSTL1, MYH9, CEBPB, MICAL1, TIFAB, PRSS53, NDOR1, ROPN1L, PRR33, PCP4L1, PPDPF, HECTD2, ERCC5, NAB2, PFKFB4, MAPK13, SIPA1, LYVE1, JDP2, MINDY4B, GAS2L1, TRIOBP, P4HA2, ZFAND3, ALDH5A1, NCKAP5L, GRB10, LSP1, MAN2A2, TBKBP1, GPR132, JAK3, ZC3H11A, RHOXF2B, SLC45A4, INO80E, KMT2B, PRAM1, ABHD5, SMAP2, GGT1, NUDCD1, UNC13D, ALOX5, GAS7, ZNF547, ERF, MRPS16, ADCY4, RIPOR1, PLA2G7, KCNS1, ITGB5, POR, NBEAL2, SLC19A1, SVIL, DYSF, IL1R1, PRR7, FIZ1, TYK2, LILRB3, ST14, NIPA1, MAP3K15, KCNJ15, RFX7, MORN1, GNAZ, PADI4, PRAF2, ADAMTS2, KCNH3, PDLIM7, MFSD6L, SLC43A2, DHX34, PAPLN, CPSF6, SELENOO, GBP3, GP9, CSNK1G2, NPEPL1, CYTH2, MMP14, ZNF641, FHL3, EFHD2, PLBD2, EPHB1, CENPE, PRRC2A, ST3GAL4, SCRT2, IHO1, MBOAT7, PLAC9, KDM5C, MCEMP1, C1QTNF7, RBM10, MGAM2, SLC12A7, ZNF516, ZBTB33, ARAP3, PXN, ZDHHC8, DAAM2, STK40, SLC9A8, CCDC88B, GDPD3, ZCCHC10, TMEM252, SLC22A1, PRKCZ, DAG1, QSOX1, IQSEC1, ADAM8, ECHDC3, RXRA, PLIN4, STIMATE-MUSTN1, XBP1, SGSH, INPPL1, SPARC, RO60, NCOR2, SHKBP1, ALPK3, THBD, SNAPC1, TECPR2, IKZF2, TLR2, ARHGEF11, FARP2, CSNK1A1L, CORIN, EHD1, PRRT2, DOK3, GP1BA, SFTPB, MICAL2, MPST, IDO1, RNASET2, KIF18B, B4GALT5, DENND3, THRSP, OPLAH, SPON1, RGS14, ALKBH4, TRIM8, ZNF879, ST20-MTHFS, TRPV5, JCHAIN, ZNF608, LTBP1, KCNE1, COL9A2, ERGIC1, CD24, GNB2, MYH7B, NTNG2, ABCD1, P2RX1, ARHGAP45, PDPR, MATR3, ATP2A3, FANCL, VSIG4, CXCL8, GALNS, ACSL1, IL1R2, GPX4, CPT1A, FURIN, ZBTB48, LILRA5, ITGAD, MGRN1, MOB3A, NFKBIA, PREX1, CHIT1, KLRB1, GRIP2, SLC2A4RG, SLC16A3, NUDT12, ZYX, ARRDC4, BEAN1, TIMM10B, TSC22D3, NBPF14, ARK2C, NLRP6, SWT1, INF2, ACVR2B, NUSAP1, SH2D3C, S1PR4, CTDSPL, RARA, GP6, RPH3A, GPR34, LRWD1, TK2, ARMC3, AMFR, USP35, RNASE1, IL18R1, SAMD9L, LGSN, ELL, RANBP6, HSPA13, DLEC1, GARIN1A, RAB36, C4B, IMPA2, PKHD1L1, KLRC1, ATP6V0D1, DHRS13, ZNF100, ZNF354C, CRAMP1, KLLN, PLVAP, CPT1B, RTL5, IL17RA, B9D2, AVIL, SLC25A36, RASA4, TNFRSF10C, FERMT3, DMAC1, GK3, SYCP3, LTBP3, DCAF4L1, CANT1, TMC4, FLNA, ASPRV1, CD177, LIMS2, TIMP1, AP1S2, ZDHHC21, CTSA, GABRR2, MGLL, TWF2, PMAIP1, CEP290, DTX2, ZNF658, GPR157, LRRC17, FHL1, ZSWIM8, ZFP36, ALPL, CTTN, CACNA1A, ITGB3, ORC1, SH2D1B, ABCA1, TLE3, CIBAR1, NOTCH1, CCDC57, CLEC2A, WASHC1, SCOC, LRG1, SIGLEC5, EPPK1, NCF1, FAXDC2, ZNF208, MAU2, RIN3, OTUD6B, TNFRSF1B, THBS1, LRCH4, ZGLP1, ZUP1, CFP, HSD17B2, STAT5A, COL27A1, CFAP58, PTGS1, FLOT2, CFAP45, CLSTN3, ZBTB10, PRMT2IP, PLEKHB1, UBA1, ICAM1, DTL, ARHGEF1, TRPM2, ENAH, FAM131A, SPINT1, RELT, DNAH17, MS4A3, TLR9, HSPA1A, PCDH1, MIDN, CHRND, RAB6B, HDAC4, INSL3, LRP10, PNPLA6, H2AC7, GEN1, PLEC, PLK3, CES1, GALNT14, PKD1L3, LMNA, ZNF512B, PF4, ZNF92, LMTK1, GATM, TVP23C-CDRT4, ARPC5, PGGHG, RFX2, TMEM132A, KPNA5, FGD3, DYNLT3, JAKMIP1, PFKFB3, ARHGEF17, BICDL2, BANK1, CACNA1I, NEIL3, CEBPD, RAVER1, CYB5D1, GPRIN3, CARD19, VWF, ORM2, GPC2, HK1, PSPN, LRRC40, MYBL1, SHROOM1, PLXNA2, SLC9A1, FCSK, TMEM187, TNK2, DEFA1B, ITGB8, SIGLEC9, MPZL1, ZBTB7B, ETS2, HSPA6, CYB561D1, AP5Z1, ZNF213, ULK1, FLT3, TCIRG1, TPCN2, TNRC18, ITGAM, RPL7, INKA2, ITPK1, YWHAB, EXT1, TOM1, KIAA1614, ANKRD13D, GSN, WAS, UGT2B28, RMI2, KLHL2, TAS2R39, ITGAX, LTBP4, CLEC18B, ISYNA1, TRHDE, POLR3F, CHIC1, FHDC1, TRABD, ZNF724, SIGLEC15, CLEC17A, CNTNAP3, ARHGEF40, PSTPIP1, ARID3A, IMPACT, RBP5, SORL1, CENPK, CSF3R, WNT4, PLEKHG6, NT5M, ZNF571, SEC14L5, HLA-DPA1, VSIR, TKTL1, LPAR2, DDX39A, LILRB2, CHRNA10, NIBAN1, CYBA, EEF1AKMT2, LINGO3, SPDYE2, COL18A1, ZNF219, SIRPB2, RRAS2, FGR, ABCG1, ABHD12B, IRS2, ST6GALNAC2, TAGLN2, LRFN1, SLC51A, CACNA1E, RHBDF2, NACC2, DYNC2LI1, ZBTB6, DEFA3, LRRN3, FAM174B, SARM1, SEMA4B, CDH26, CEP15, UBN1, GBGT1, CDRT4, ARAP1, C3AR1, MAB21L3, L3MBTL4, CYP26C1, MFN2, HCAR2, PER1, CCDC61, CRISPLD2, SLC25A37, AP5B1, CFAP70, MKNK1, TREML1, ADGRG3, CCDC50, WNK1, CIC, FAM169A, RCN3, IER3, UPK3B, ZNF780B, DNAJB9, LIN9, MYL9, C1QL3, MIEF2, TLN1, FPR2, TMEM120B, MAML3, B4GALT6, RHD, PLAU, ADGRE2, PTOV1, UPF1, NFKB2, MYO7B, ABTB1, HSPA1B, GRK6, CNOT3, ERAP2, C1orf116, TDRD9, ITGA2B, EMILIN2, CD151, COL6A3, PLOD2, ENPP2, ZNF184, ZNF880, SEMA4A, TAS2R43, GAA, PYROXD1, NFAM1, BRAT1, CAMKK1, ECE1, CUBN, MTX1, TKT, ATXN7, KMT2D, FES, MAP9, CLC, TBC1D3L, CD14, CLU, FGF13, CTSD, NR1H2, WWC3, REM2, NADK, CBS, FMNL1, MAP10, STXBP2, TAS2R40, NUTM2B, KCNB1, ADM, SAP25, IRAG1, GRHL1, SYTL4, ANKRD9, SELP, CST7, CR1, SOCS3, GLT1D1, C1RL, LRRC25, BCL6, ZNF441, ARHGAP11B, PI4K2B, SGO2, GMIP, PHRF1, APBA3, JUNB, RBPJ, UBAP1L, BASP1, CD82, CTDP1, TMEM176B, EPHB4, MAP1A, GEMIN6, PRPH2, HLA-DPB1, TCN2, PABPC1L, GLI1, B3GNT8, PLIN5, HRH2, ESF1, CARD14, KDM6B, DGCR2, PRLR, ZNF714, RPS3A, IGF1R, RALB, MEGF6, SBNO2, MANSC1, HOMER3, EEPD1, AGTRAP, ADAMTS10, ZNF566, STAP1, PAQR4, DGAT2, LRRN2, C6orf89, PILRB, UNC5A, KIAA1586, KLRF1, WDR89, MCTP2, ADGRE5, SGPP1, ZBTB41, METTL9

Column: Data_Sheet_2.CSV--gene_id
Caption: total of 248 differentially expressed lncRNAs (Supplementary Table 1) and 936 differentially expressed mRNAs (**Supplementary Table 2**)  Click here for additional data file
Genes (919): REPS2, VNN2, PHTF1, FRAT2, NSMCE4A, PRMT6, HECW2, GBGT1, RRAS2, SFRP1, FRAT1, PLAC9, KBTBD7, PYROXD1, ITGB7, HAUS4, ABCA1, ALDH1A2, DNTTIP1, NOXRED1, FAM177A1, EXTL3, YPEL3, JMJD6, RBM47, CD55, HCLS1, AEBP2, ZNF445, ALPK1, PACSIN2, IL1R2, SRPK1, CCR3, VPS9D1, DGAT2, PGS1, PLEC, CRTAM, WWC3, MMP9, CXCL8, THOC5, CBS, KLRC4, ITPKC, LCK, MSL1, PLPPR2, INSC, TMEM67, NCLN, FABP5, DBNL, PLAC8, PLSCR1, MACIR, RNASE6, STS, RFX7, VSIG4, PSENEN, ATG2A, PIK3CD, GPR180, CRCP, STXBP2, TP53I11, GCNT7, MEX3C, NSUN7, DAB1, IL32, CLMN, DAPK2, AGO4, JAKMIP1, TBC1D30, HLA-C, MTARC1, SAMD15, BEAN1, PHF12, CLTCL1, PTRHD1, FGD4, HRH2, PHF21A, SLC25A44, KCNB1, TMEM120A, BASP1, MXD3, WWP2, GCNT4, BCL6, ADAMTSL4, RABGEF1, SIGLEC9, APH1B, CD59, ERLIN1, CDK14, TBC1D19, DVL3, KIAA0040, ST6GALNAC3, UBXN2B, WDR31, CYSTM1, QPCT, TSEN34, BEST1, SLC6A6, TNRC18, FKBP9, MRPL50, PRR13, CASD1, IQSEC1, ALOX5, TP53INP2, CANT1, DRC8, ZNF552, TBC1D1, PGD, ORM1, HP, TPCN2, LOC728743, ASPH, KLHL2, SLC22A1, FBXO40, LOC102723475, PDE2A, SLC40A1, RPS6KA1, LRRN1, MYO5C, UBTD1, BNC2, NCALD, CPEB4, CNTNAP3C, ENO2, EXOSC6, CLCN4, LAT2, PDLIM7, BYSL, CD177, C15orf61, ACSM3, KLRC3, RAPGEF2, MTHFD1, SRGN, MFN2, STX3, S100A11, DNAJC25-GNG10, KLRK1, JAKMIP2, TSC22D3, RXFP2, ZNF608, SORT1, TRAF4, BCL2A1, KIAA0319L, ZNF467, ABHD5, STAT3, GYG1, H2AC6, ACSS3, RPL9, TKT, PLEKHA1, ARAP1, PPOX, RNF24, ZNF621, GDPD3, IL5RA, ETS2, ADGRE5, APBB1IP, IQGAP1, TNFRSF10C, HLX, FCAR, DAAM2, TTC39C, GPR141, CD247, TCN2, RASSF2, MAOA, CLEC4E, ARID3A, PCSK7, IHO1, CD163L1, CRLS1, PLXDC2, ALOX15B, CSNK1A1L, BTNL8, MGRN1, KREMEN1, OSBPL1A, CLEC10A, SLC2A3, OLIG2, ZNF219, AFDN, KLLN, MAP3K7CL, TLE3, S100A9, SIPA1L1, PIGL, RPL31, MXD1, CFAP58, SLC36A1, SLC16A3, FGFR2, SCRG1, UNC13D, KMT2D, LBR, TECPR2, TMED8, PRAM1, TPST1, TINF2, UBA1, EXT1, GOLGA6L9, PPM1F, LPL, STAT5B, CERKL, ALPL, TMA16, PER1, NEDD9, INPP4B, SLAMF7, RORA, PLXNC1, ERGIC1, CD40LG, RPGRIP1L, LGALS2, SEMA4B, ZBTB1, PXYLP1, LTB4R, TUBA4A, TPD52L2, NLRC4, FCER1A, PADI4, UTS2B, SOCS7, SNX27, CMC1, PYGL, TRIM25, C1QL3, RO60, EDNRB, LMTK2, LOC400499, TOM1, CDRT4, GPR160, SAMD3, GNS, CD28, SIPA1L2, UBAP1L, SLFN12L, COX11, THBD, SUPV3L1, DEFA3, ZYX, B4GALT5, IRAK3, REM2, PRSS33, RAB5C, SCYL1, PTPMT1, CYP4F3, LMNB1, F2RL1, GAS7, ITGA4, MSL3, OTUD7A, SLC22A15, NOD2, H1-6, DHRS13, ADGB, PELI1, CDC42EP3, ACAD11, ACSM1, ADGRG3, ZNF714, GALNT14, GEMIN6, G6PD, RPS24, NOTCH1, FAM53C, MANSC1, PHF24, CEACAM4, FPR2, ORM2, CCDC198, NME8, CD8B, SFXN5, TAGLN2, SLC4A4, DUSP1, MTMR3, PRKD2, MCTP2, CD160, PLIN3, GRK6, SMPD3, SH2D3C, SLC31A2, PXN, RGS2, NFKBIE, IL2RB, HMGB2, MEGF6, CDH23, MME, MGAM2, CAMKK2, MCEMP1, BEND7, GABARAPL1, CREB5, XPO6, LMAN1, SLC25A33, TIMP1, DOK3, NATD1, MYH9, TEDDM1, CCDC57, ANO10, MGAM, ELOVL4, EPAS1, DENND3, KLHL8, MRPL17, MAB21L3, PXK, ZNF880, UPF1, EPHB4, CR1, FAM169A, SYTL3, GDPGP1, ARHGEF40, ABTB1, NSFL1C, HYPK, TBC1D14, MYH10, NTNG2, GNB2, APMAP, NSMF, HLA-DPA1, FOSL2, CEBPB, CEBPD, PPDPF, SLC12A9, MEGF9, NRBF2, LRRN2, ARHGAP26, NIPAL4, HSD17B2, GK3, HAL, RALGAPA2, SMIM3, LOXHD1, HTRA1, ADCY4, ZNF185, CTDP1, DYSF, NCF1, WDFY3, IFT56, HDAC4, ABCA7, PFKFB3, MSRB1, CEP78, LINC02210-CRHR1, NDEL1, SPTLC2, CPD, GRN, ZNF80, CEP295NL, GZMA, GALNT12, POR, AVIL, LRWD1, NAMPT, SLC11A1, IFITM2, CDK5R1, USP46, MAP2K6, CCDC50, MTX1, SLC9A8, JAK3, FUT7, GZMK, ZNF853, ATP11A, C5AR1, CHI3L1, MAPK13, KCTD20, KDM4B, RRP12, ARRB2, FYTTD1, ZNF641, FES, KMT2B, S100A8, SHOC1, NDST1, CSF3R, NBEAL2, CNN2, TMIGD3, PLEKHO2, GBP6, PCNX1, TMX4, ABHD15, PFKFB4, UNC5A, DMAC1, NQO2, ZNF592, PEAK3, ECHDC3, SECTM1, FLOT1, ZNF287, KL, PPP1R3B, C3orf62, SERPINB1, KLHL21, CSF2RB, LILRA4, MYO1F, FLT3, BSND, ST8SIA1, CHST15, SLC37A3, SNRPG, PGLYRP1, PHACTR1, ANKRD36, ARHGEF11, CFLAR, GZMM, PI4K2B, PLIN4, PLEKHF1, LYVE1, MLLT1, JUNB, TBL1X, MNT, MAP4K4, FOS, CDA, NIBAN1, APOBEC3A, CFAP54, HSPA6, CPQ, CCDC122, F5, IFITM3, PDK1, EEF2K, SOS2, NFATC2, IL4R, KIAA2013, CDHR3, SHROOM4, PPL, LSP1, CDADC1, GRB10, HINT1, SCN9A, P2RY10, SLC5A9, RXRA, KCNJ15, GBA1, ALDOA, KLF12, UBN1, MBOAT7, NARF, GMIP, GPR183, TCIRG1, TIFAB, RAP2A, ANXA11, SLC26A8, SSH2, VSIR, IL6R, SFXN2, SLC22A4, PTPRCAP, IMPDH1, MACROH2A1, ELL, RELL1, IL13RA1, TGFBR3, CCPG1, IL18R1, ZNF281, TLR4, CTSW, IL1RAP, CFP, SELL, CHSY1, BMX, GPR174, ARL4C, LIMK2, TALDO1, HSDL2, UVSSA, PISD, PPP1R3D, RFK, SVIL, SH2D1B, OSBPL6, RGMA, LIMA1, TNFRSF1A, MPZL3, BST1, CSRNP1, H2BC18, SLA, MYBL1, WAS, KCNQ5, CD163, MAPK10, NBPF14, GLT1D1, QSOX1, GRAMD1A, PDP2, CACNA1E, DNAJC5, SAP30, PPP3CC, SULT1B1, TIMP2, PDLIM4, ASPRV1, ZNF146, SLC19A1, CRYZ, STX11, XKR3, FTH1, RTF2, SIRPB2, SULF2, CCDC71L, JDP2, THEM4, TAS2R40, CDKN2D, KLRB1, IL17RA, RUBCNL, PEX3, FOLR3, CAMKK1, PLOD1, NFIL3, MAN2A2, DOCK5, PLXNA2, IL21R, PPARGC1A, TBC1D4, NLRP6, KCNE1, TLN1, IGF2R, FHIP1B, CEP126, GPR27, GATA3, TBKBP1, SBNO2, BCL3, ZNF106, CKAP4, RIN3, RAB5A, ZC2HC1A, HRH4, NLRP12, ALOX5AP, HLA-DPB1, RNF149, NUAK2, PHC2, ANXA3, TSPAN16, SPRED1, CNTD1, FCGRT, PABPC1L, UGT2B11, TUBA1A, FGD3, FSD1L, CXCR1, CATIP, RORC, KICS2, ACTN1, RNF182, DNAH17, DHX34, LILRA5, SERPINB8, CFH, NID1, NDFIP2, ALDH5A1, APLP2, CSGALNACT2, PEX26, IRAG1, KIF27, IL1R1, RAB7A, GAB2, COL9A2, MAML3, PYHIN1, ZBTB16, SLC43A2, NFAM1, AREL1, FAM131A, LRRC4, KIF13A, RPH3AL, CD1C, PLK3, NUMB, OSM, ENTPD1, LRG1, IKZF2, HK2, TANC2, MSRB2, CNTNAP3, ACSL4, ARG1, SPI1, SLC45A4, PTEN, CSNK1D, IRS2, ADAM17, CHD7, KIF1B, PLBD1, CD3D, TMEM140, KLRF1, SLC4A10, AQP9, CD200R1, DOK6, CHIT1, CXCR2, ARPC5, PRUNE2, NKG7, S100A12, IRF2BPL, TLR2, CEACAM1, CTSD, PPP4R1, ANKS1A, KDM6B, ECE1, CRISPLD2, RIPOR2, LIPJ, ITGAM, MCMDC2, SOCS3, IL18RAP, ATG16L2, RPLP0, ST14, RRAGD, HCK, KCNJ2, SH3PXD2B, ARL11, CD52, ABHD12B, ORAI2, COX5A, AP5B1, TRIB1, TREML2, ELMO1, LINGO3, RARA, H2BC6, ITPRIPL1, HIF1A, ZFP36, GUCY2C, METTL2B, SIRPA, PROK2, RNASE1, TGFA, ENPP4, RAB3D, RBPMS, RASSF5, IFI16, GRIP2, GCA, SLC68A1, STAT5A, PRKCZ, TP53RK, MMP25, S1PR5, RTN3, MBD6, UPP1, DTX2, SORL1, PLAAT5, PTPN13, XBP1, MAST3, MYO7A, MKNK1, SOCS2, UST, OPLAH, PREX1, GLI1, TICAM2, FPR1, ARID5A, SDK1, ERO1A, P2RX1, FAAH2, ITGB8, ZNF487, EPHA4, RALB, SMAP2, CST7, FURIN, GTPBP1, GNG7, RPS27, MAP3K3, ADM, PGGHG, ARHGAP29, PCBP4, HSPA1B, CA4, KAZN, PAPLN, LILRA6, ACSL1, CFAP92, PPP1R12B, PNPLA1, WIPI2, ZC3H14, SAMSN1, USP35, SZRD1, RAB36, FANCC, CHMP2A, H2BC21, DCAF17, LRP10, NADK, CTSL, GPRIN3, AFF2, CHTF8, TMCC3, PADI2, CDH26, ZBTB7B, STEAP4, IFNAR1, CCNJL, ULK1, FKBP5, ROPN1L, BRIX1, FLOT2, CLEC4D, KCNH7, RNF125, NCF4, ST3GAL4, ARHGAP19, INHBB, CX3CR1, TREM1, CCL4, ELMO2, MAF, HK3, QTGAL, DEFA1, DHRS12, AK5, ZNF208, MAEA, SHKBP1, VASP, SFMBT2, AMN1, MVP, OSBPL2, SPATA13, H2AC7, IGF1R, ARHGAP24, MAPKAPK2, HYCC2, RNPEP, GIMAP5, GAA, PPP1R15A, SLC9D1, AKAP5, PFKFB2, PLIN5, ENPP3, KRT23, TRPM2, CD93, E2F3, OLAH, SERPINA1

Column: Data_Sheet_2.CSV--gene_name; Data_Sheet_2.CSV--gene_name1
Caption: total of 248 differentially expressed lncRNAs (Supplementary Table 1) and 936 differentially expressed mRNAs (**Supplementary Table 2**)  Click here for additional data file
Genes (919): GTPBP1, CD93, SELL, EPHB4, FRAT1, MBD6, PYGL, GRB10, C3orf62, PADI4, AKAP5, CDKN2D, GOLGA6L9, TLR4, SLC26A8, FPR2, SLC19A1, RPS24, EPHA4, CXCR2, ABHD12B, DENND3, SLC31A2, MSL1, KCNH7, PYHIN1, XBP1, GPRIN3, ERLIN1, ALDH5A1, IL1R2, VASP, MYH9, NARF, CSF2RB, TSPAN16, HLX, NQO2, HCK, TLR2, IL32, EEF2K, NUMB, GZMK, BNC2, COX11, TBC1D14, MAST3, RNASE6, DYSF, GLT1D1, VPS9D1, TIMP2, LINC02210-CRHR1, CFP, FCAR, ARHGAP24, COX5A, RUBCNL, PHF12, SLC22A1, ATP11A, NOD2, RORA, CSNK1D, HIF1A, CFAP92, MMP25, FOSL2, FAM131A, IL1R1, APMAP, NIPAL4, USP35, ST8SIA1, MAEA, ABCA1, CDH26, HYPK, HK2, PTPRCAP, ITPRIPL1, CD200R1, PRSS33, TPCN2, SMPD3, TBKBP1, SLC6A6, KREMEN1, KLRC3, PCBP4, YPEL3, KL, NOTCH1, CSNK1A1L, RAB3D, AFF2, RAB7A, MAF, ST14, CPQ, SH2D1B, SAP30, SUPV3L1, XPO6, CFH, KLHL8, OSBPL1A, TRPM2, GDPGP1, CD55, PHTF1, ZC2HC1A, ZC3H14, TCN2, GNG7, CD3D, CMC1, DGAT2, ALPL, TMA16, TANC2, DNAJC25-GNG10, ADGRG3, PLAC8, PTRHD1, ACSM3, ZNF608, KLLN, HYCC2, REPS2, JAK3, PCSK7, DMAC1, TMX4, AP5B1, S1PR5, KCTD20, UBAP1L, CTSL, PTPMT1, MEGF9, UTS2B, UPP1, AREL1, TRAF4, SIPA1L1, CEP78, ARID3A, CDHR3, ALDH1A2, PI4K2B, ARHGAP26, CASD1, IMPDH1, PHF24, MSRB1, TLN1, LILRA5, ADAM17, OSBPL6, SCN9A, CST7, CLTCL1, MTMR3, GDPD3, HLA-C, SULF2, PSENEN, DNAH17, CRLS1, MAML3, CSRNP1, GALNT14, SHROOM4, GAA, DCAF17, ZNF592, CLEC4D, TREM1, LRRN1, ABHD15, SFMBT2, RPS27, PEAK3, AFDN, H2BC21, FANCC, CXCL8, GIMAP5, GRIP2, ZNF106, BASP1, CERKL, EDNRB, FLOT1, KDM6B, SLC43A2, CX3CR1, TPST1, GNB2, GPR27, IFT56, LRRN2, CCNJL, ARHGAP29, ZNF714, CD28, BST1, TMEM67, HAUS4, ORM2, CD163L1, OSM, CHD7, TPD52L2, SLC4A10, CEBPB, APH1B, RPH3AL, CCDC71L, STX11, MGAM, PLEKHA1, PRR13, RELL1, ALDOA, MACIR, NFIL3, LMAN1, PLBD1, HAL, IRF2BPL, PPL, MYO1F, BEND7, MNT, LRWD1, DEFA1, CTSW, DAB1, HDAC4, IFI16, ABHD5, SNX27, IGF2R, IKZF2, CTSD, H2AC6, PGLYRP1, ARL11, CDH23, LPL, ENO2, IL5RA, SIRPA, CEACAM1, NIBAN1, RNF24, RPL31, PRKD2, CCDC198, ARID5A, ZNF445, BCL2A1, RASSF2, SDK1, PPDPF, GZMM, MYO5C, FES, THOC5, LMTK2, CHI3L1, C1QL3, SERPINB1, LIPJ, CCL4, RIPOR2, TGFBR3, FKBP5, JDP2, ELMO2, IQGAP1, ACSM1, BCL6, SAMD3, KLHL2, SFRP1, MBOAT7, PLIN3, STS, PLXDC2, GRK6, S100A12, PNPLA1, IL2RB, NFATC2, HSPA1B, MCMDC2, NCLN, FAM169A, PADI2, ACAD11, CACNA1E, RTF2, ZBTB1, E2F3, SLC4A4, LBR, ERGIC1, SHKBP1, KDM4B, KCNJ15, DBNL, NBEAL2, SLA, SLC22A15, SLC9A8, NDEL1, TRIB1, CDRT4, IHO1, STAT3, S100A8, MRPL50, CDADC1, CD160, SPTLC2, ELL, PDLIM7, GNS, GPR141, IFITM3, NUAK2, IL17RA, FBXO40, P2RX1, EXT1, NDFIP2, H2BC18, CAMKK1, PLK3, PLSCR1, KLRF1, NFAM1, RBM47, ITGB8, PHACTR1, CA4, RPL9, CNTD1, IL18RAP, SLC25A33, ADM, GAS7, CHSY1, KIF27, SOS2, ZNF552, TNRC18, BCL3, SYTL3, WDR31, MAP4K4, HLA-DPA1, CNTNAP3C, INPP4B, KICS2, MANSC1, TREML2, CD52, ITGAM, GCNT4, AMN1, TEDDM1, HRH2, RIN3, ADGRE5, MAPKAPK2, CLEC4E, ANO10, PLXNA2, SLC25A44, BYSL, DHX34, GZMA, FCGRT, MTX1, ANXA11, HCLS1, CANT1, RALB, CBS, ASPRV1, AQP9, SRGN, DOCK5, CLMN, ORM1, TUBA4A, MAP2K6, CCR3, TOM1, AK5, DOK3, CCDC50, FAAH2, SAMD15, ITPKC, TP53INP2, SAMSN1, OSBPL2, ZBTB16, ECE1, RBPMS, RTN3, UNC13D, IL4R, H1-6, FUT7, SSH2, UBXN2B, PPP3CC, BTNL8, FGD4, TBC1D1, TTC39C, PDP2, RAPGEF2, ZNF621, KIAA0319L, RGS2, NADK, ACTN1, PLIN4, KLRC4, APOBEC3A, NSUN7, RPS6KA1, CLEC10A, ATG2A, CRISPLD2, MACROH2A1, NKG7, TLE3, LMNB1, KLF12, STAT5A, ZNF487, CRCP, IFNAR1, RASSF5, PYROXD1, PEX26, PISD, PLIN5, SPATA13, TECPR2, LILRA4, ETS2, PPM1F, MSL3, MEX3C, NEDD9, FSD1L, LAT2, TUBA1A, UPF1, PHC2, SLAMF7, PLAAT5, PACSIN2, KLRK1, AVIL, DHRS13, ARRB2, SMAP2, HK3, CYP4F3, CDK14, RFK, ZNF467, CRYZ, MKNK1, IL13RA1, MCTP2, MAPK13, GPR183, RARA, TINF2, FLT3, PLAC9, CD177, CHTF8, CCDC39, KRT23, HSPA6, THBD, ITGA4, JAKMIP1, ARPC5, GBGT1, PPP1R15A, MAP3K3, ADAMTSL4, ADCY4, CR1, ENPP3, ZNF219, RORC, SOCS3, PIGL, TAS2R40, MMP9, TKT, POR, SLC36A1, UBA1, EPAS1, FYTTD1, PER1, IQSEC1, TIMP1, RNF182, RRAGD, HLA-DPB1, WWP2, ATXN7, PPARGC1A, MCEMP1, LINGO3, RNF149, OLIG2, KCNQ5, RXRA, ACSL4, SLC12A9, ALOX15B, CTDP1, GPR174, SNRPG, KCNJ2, ABCA7, FOLR3, SECTM1, RAP2A, TP53RK, ZNF146, METTL2B, PFKFB3, REM2, ZNF287, KLHL21, DRC8, RALGAPA2, ELMO1, WIPI2, VSIR, SLC40A1, SH2D3C, ZNF281, IFITM2, MLLT1, RFX7, KCNB1, GCA, ZNF853, KCNE1, S100A11, HRH4, BRIX1, CEP126, HP, LGALS2, LTB4R, TRIM25, SIRPB2, UNC5A, NCF4, APBB1IP, MYBL1, PPOX, OPLAH, CCDC122, FCER1A, LYVE1, PROK2, DTX2, RXFP2, VSIG4, ZBTB7B, SMIM3, CEBPD, THEM4, OLAH, GYG1, NTNG2, FAM53C, NRBF2, KLRB1, CYSTM1, ALPK1, RO60, QPCT, LOC102723475, STXBP2, UBTD1, RPLP0, INSC, CRTAM, CDC42EP3, IGF1R, APLP2, RRAS2, RAB5A, ARHGEF11, INHBB, G6PD, CPD, MAB21L3, CAMKK2, CREB5, PPP1R3D, NCALD, PLEC, FGFR2, NDST1, SOCS2, NLRC4, SLC11A1, PXK, ST6GALNAC3, ANXA3, ARHGEF40, PGS1, ROPN1L, SLC5A9, FAM177A1, PLXNC1, PLEKHF1, FRAT2, FURIN, PDE2A, MRPL17, GRAMD1A, NAMPT, PTEN, DAPK2, NSMF, GATA3, GPR180, KMT2D, GABARAPL1, C5AR1, ECHDC3, STEAP4, NATD1, CFAP58, DAAM2, QTGAL, TAS2R14, TMIGD3, DVL3, CHST15, HSD17B2, GRN, UGT2B11, USP46, PTPN13, MAP3K7CL, LRRC4, ANKRD36, SOCS7, JMJD6, ERO1A, MAN2A2, SULT1B1, CCPG1, BSND, CKAP4, RAB36, KAZN, TNFRSF10C, ITGB7, LRP10, ATG16L2, TP53I11, KIF1B, NID1, ZFP36, ABTB1, PDLIM4, SLC37A3, SFXN5, MXD1, FKBP9, NME8, NLRP6, CEACAM4, SERPINB8, LOXHD1, NLRP12, PPP1R12B, MAOA, PRAM1, PRKCZ, B4GALT5, SCYL1, IRAG1, ZNF641, LSP1, PIK3CD, HTRA1, IL1RAP, TAGLN2, UST, WWC3, ASPH, TBL1X, CATIP, PAPLN, MXD3, TCIRG1, TGFA, SERPINA1, PREX1, MYO7A, PCNX1, MVP, MYH10, PEX3, EXOSC6, PHF21A, ARG1, FTH1, ALOX5, CPEB4, BMX, PLPPR2, PRMT6, SH3PXD2B, PGGHG, SVIL, GAB2, PPP4R1, TALDO1, P2RY10, TSC22D3, CLCN4, DEFA3, PELI1, PXYLP1, TBC1D19, QSOX1, IL18R1, STX3, FHIP1B, CEP295NL, DOK6, CCDC57, PABPC1L, HINT1, SLC45A4, CHN2, GALNT12, KBTBD7, PGD, TIFAB, KIAA0040, SLC22A4, RNPEP, OTUD7A, GMIP, ZYX, MME, TBC1D4, UVSSA, AEBP2, UBN1, ACSS3, JAKMIP2, SZRD1, RGMA, RABGEF1, PRUNE2, SORT1, ALOX5AP, WDFY3, CD247, SLC16A3, ZNF880, MPZL3, TMEM140, GK3, CHIT1, LIMK2, GCNT7, ELOVL4, GUCY2C, SIGLEC9, HSDL2, HECW2, SRPK1, FOS, ZNF185, KMT2B, TNFRSF1A, COL9A2, FPR1, RPGRIP1L, F2RL1, SLC9D1, SFXN2, MAPK10, CDA, PPP1R3B, MTHFD1, ZNF208, GLI1, H2AC7, ADGB, PLEKHO2, TICAM2, TMEM120A, SHOC1, DNTTIP1, NCF1, WAS, FGD3, CNN2, PDK1, ANKS1A, IRAK3, PLOD1, CD1C, MSRB2, LIMA1, MGRN1, CD8B, PFKFB4, C15orf61, IRS2, ST3GAL4, ENPP4, TBC1D30, SLFN12L, CXCR1, RNF125, IL6R, S100A9, DUSP1, ACSL1, GBP6, RNASE1, MFN2, VNN2, JUNB, TMCC3, RAB5C, STAT5B, TSEN34, DNAJC5, RRP12, GBA1, ARHGAP19, BEAN1, SIPA1L2, BEST1, NBPF14, ULK1, SPRED1, LCK, ARAP1, IL21R, CSGALNACT2, HMGB2, SLC2A3, SEMA4B, F5, CNTNAP3, TMED8, GPR160, LILRA6, CD163, SBNO2, CFLAR, CHMP2A, NSFL1C, ARL4C, FLOT2, PFKFB2, KIAA2013, LRG1, DHRS12, NFKBIE, FABP5, NSMCE4A, NOXRED1, CD40LG, EXTL3, MGAM2, ORAI2, SPI1, CDK5R1, CFAP54, CSF3R, PXN, MEGF6, KIF13A, GEMIN6, XKR3, SORL1, SLC68A1, SCRG1, ENTPD1, ZNF80, CD59, AGO4

Column: fcvm-08-664044.nxml--mRNA_ID
Caption: 10 up- and downregulated differentially expressed lncRNAs and mRNAs are listed in Tables 4, **5**  Top 10 up- and down-regulated differentially expressed mRNAs in HF vs. MFAC000120.3ADAMTS2ZNF608JPT2CDRT4AC099489.1UBAP1LCRAMP1TPST1RNASE1TVP23C-CDRT4SYCP3AL121594.1SH2D1BIDO1KLRC1S100BCSKMTZNF879RHOXF2B
Genes (18): KLRC1, SH2D1B, TPST1, ZNF879, RHOXF2B, ZNF608, SYCP3, JPT2, CSKMT, S100B, LOC400499, CDRT4, ADAMTS2, RNASE1, UBAP1L, CRAMP1, IDO1, TVP23C-CDRT4

Column: fcvm-08-664044.nxml--mRNA_name
Genes (17): CSKMT, TVP23C-CDRT4, KLRC1, ADAMTS2, RHOXF2B, SYCP3, JPT2, CDRT4, ZNF879, SH2D1B, IDO1, S100B, TPST1, RNASE1, ZNF608, CRAMP1, UBAP1L
